Paper: PMC8627837
Gene lists read by software from the paper's tables and supplementary files (Rummagene). Names were converted to human gene symbols, whatever the organism studied; row order is not kept.

Column: molce-44-11-805-supple2.xlsx-Supplementary_Table_4-Unnamed_2
Caption: with minor modification. The primer sequences used for in vitro transcription are presented in **Supplementary Table S3**
Genes (19): ADNP, NIPBL, HDAC1, KLF4, HDAC2, STAG1, SMC3, MED12, SMC1A, MBD3, STAG2, SETDB1, CHD1, CHD4, SUV39H2, SUV39H1, NANOG, SOX2, MED1
